Paper: PMC9614165
Source: Rummagene, which extracts columns of genes from supplementary tables. Genes are given as human symbols even where the study used another organism, and not in the table's order.

Column: Data_Sheet_1.docx-2-Unnamed_0
Caption: Applied Biosystems VIIA7 Real-time PCR system (Applied Biosystems, Waltham, MA, United States) (refer to **Supplementary Table 1**)  Click here for additional data file
Genes (13): IL10, IL5, TNF, CCL2, CCL5, CALCA, IL4, IL2, IL17A, IL6, IL3, IL9, IL13
